Paper: PMC5073284
Source: Rummagene, which extracts columns of genes from supplementary tables. Genes are given as human symbols even where the study used another organism, and not in the table's order.

Column: srep35603.nxml--Polymorphism_genotype
Genes (5): PFKP SERPINB3 ENO1 PDK2 PFKM
